Source: Rummagene, which extracts columns of genes from supplementary tables. Genes are given as human symbols even where the study used another organism, and not in the table's order.

Genes (167): FABP5, GCA, ZNF462, FABP3, PSMD8, PTGS2, MT2A, MXRA7, SPIB, KANK2, HNF4A, TBC1D8, MAP2, METTL24, TRD, SMTN, PLD4, GNG11, RIMS1, L3HYPDH, GSTM3, HACD1, KIAA0040, XK, CTNNA1, SELENBP1, FCN1, ADRA2A, SEPTIN10, CLIC4, LY86, PARD3B, MXD1, P2RY14, CAPG, HSPB8, TAGLN, MARCKS, IFIT2, CYBB, GPR27, STARD10, ISG15, ZSCAN23, CFD, TRMT10B, RSPO1, DLGAP4, RTN4IP1, JADE3, PLA2G7, ACSL6, NNAT, CEBPB, C1QA, FILIP1L, IGF2BP3, PPIC, TMEM154, BPI, BASP1, KLF5, SH3BGRL2, PDLIM1, MS4A8, DCBLD2, GPNMB, TES, COL11A1, FABP7, TGM1, SLC38A9, TCF7L2, SHISA3, SMIM14, S100A8, PARM1, S100A9, ZBTB32, VCAN, TRB, DNAJC6, MAPRE2, TET2, FGL2, BCL2L15, UCHL1, DTX1, THBS1, DHRS7, UGGT2, KLHL14, P2RY13, CSNK1G3, MXI1, MGP, SULT1A1, RAD51AP1, NIPA2, NTPCR, CSF3R, SPIRE1, TIMP2, S100A12, PAK3, JUN, DDAH2, KRT28, CAPS2, SDS, PDK4, DNAJC5, TNFAIP6, CRYL1, CLU, TJP1, IGK, SIK1, CRYAB, RAB31, DPYD, NAGA, PAWR, CTSH, NPL, KCTD12, GPR135, EPB41L5, CNP, TRIM9, ITGB3, TRIB2, ACTA2, OLR1, EXOSC5, EID3, MYH11, IRAG1, SMOC2, WLS, PHLDA1, CXCR6, RARRES1, CRYM, LXN, HPS3, TNS3, CXXC5, PALM2AKAP2, A2M, PLBD1, MTA3, TNFSF13B, PDGFC, CXCR1, TSPAN7, S100A13, DNAH7, PRXL2A, EPB41L3, FN1, PFKFB2, ITGB5, SLC39A12, FST, MAGI1, LRRC70
Column: 41598_2019_44670_MOESM1_ESM.docx-0-Ovine_Gene
Caption: The paucibacillary group of animals returned **1**  Dataset 1

Genes (79): HLA-DQB1, FGL2, ZSCAN26, CSF3R, GSTM3, MARCKS, FABP7, P2RY13, JUN, PDK4, DDAH2, MXI1, FCN1, TNS3, ACSL6, S100A13, HLA-DQA1, GPNMB, DNAJC5, C1QA, XK, LXN, BASP1, HACD1, CRYAB, FILIP1L, LY86, ZNF462, SHISA3, KLF5, NPL, P2RY14, S100A12, CLU, IRAG1, RARRES1, TNFSF13B, SMTN, HLA-B, TNFAIP6, CXCR6, TGM1, HBD, IFIT2, C1orf162, S100A8, CYP4F2, SMIM14, IGF2BP3, CSNK1G3, FST, S100A9, MAGI1, MXD1, RSPO1, SDS, MS4A8, ELAVL3, UCHL1, GCA, FABP5, CXCR2, TET2, HLA-DOB, CYBB, STARD10, PDLIM1, ISG15, IPO11, PRXL2A, TJP1, RAB31, CRYM, CMTM3, CES1, WLS, SELENBP1, TBC1D8, TAGLN
Column: 41598_2019_44670_MOESM1_ESM.docx-2-Gene_Symbol
Caption: The paucibacillary group of animals returned **1**  Dataset 1

Genes (90): HLA-B, ITGB5, KANK2, CTNNA1, ZNF462, CEBPD, PSMD8, CMTM3, SMIM14, CLU, CAPG, ZBTB32, DPYD, BPI, NPPC, RARRES1, CXCR6, TRIM9, SPIB, FILIP1L, DNAJC6, MTA3, PFKFB2, STARD10, KIAA0040, FABP3, SHISA3, DCBLD2, NTPCR, PPIC, SELENBP1, TCIM, MYH11, PDGFC, HPS3, CXXC5, VCAN, CTSH, SEPTIN10, HLA-DQB1, CRYL1, PLA2G7, DTX1, TSPAN7, TRIB2, HACD1, PLD4, HSPB8, JADE3, S100A13, FCN1, CFD, IGF2BP3, TES, PALM2AKAP2, LXN, COL11A1, ACTA2, EXOSC5, CD14, XK, RIMS1, GSTM3, LY86, MAP2, RTN4IP1, NIPA2, KCTD12, PRXL2A, CES1, TNS3, AKAP1, TJP1, PDK4, PAWR, HBD, NAGA, NPL, PARD3B, RSPO1, PLBD1, CLIC5, PLAAT3, OLR1, AKR1C3, ITGB3, DEXI, IRAG1, SLC39A12, SH3BGRL2
Column: 41598_2019_44670_MOESM1_ESM.docx-3-Gene_Symbol
Caption: The paucibacillary group of animals returned **1**  Dataset 1

Genes (40): EPB41L3, GNG11, THBS1, COXFA4L3, HNF4A, CMTM3, ACSL6, EID3, GPNMB, PTGS2, MAP2, IPO11, FABP7, TJP1, NNAT, DHRS7, VCAN, TIMP2, A2M, S100A9, KLF5, CSNK1G3, P2RY13, RSPO1, HLA-DQB1, STARD10, TRMT10B, ELAVL3, MGP, PAWR, ZNF462, CYBB, ISG15, HLA-DQA1, TNS3, TNFSF13B, FABP3, OLR1, CRYM, SLC39A12
Column: 41598_2019_44670_MOESM1_ESM.docx-4-Gene_Symbol
Caption: The paucibacillary group of animals returned **1**  Dataset 1

Genes (21): TNF, CEBPB, OSM, IL1B, BRD4, RAF1, TGM2, APP, AKT1, IGF1, CREB1, CXCL12, PPARA, PGR, PRKCA, IL1A, HOXA10, TGFB1, IFNG, TP53, EDN1
Column: 41598_2019_Article_44670.nxml--Unnamed_0
Caption: may be responsible for the gene expression changes observed in the experimental dataset (Table **5**)  Upstream regulator analysis identified moleculesMultibacillaryIL1BOSMInterferon alphaTGFB1TGM2CREB1PRKCAIL1AIGF1TNFHOXA10ImmunoglobulinPaucibacillaryTP53PGREDN1BRD4CEBPBCXCL12RAF1ERKAKT1APPResilientIFNGP38 MAPKPI3K (complex)PPARA

Paper: PMC6547741
